Source: Rummagene, which extracts columns of genes from supplementary tables. Genes are given as human symbols even where the study used another organism, and not in the table's order.

Genes (18): ADGRG1, ANXA1, ASPH, AXIN2, CADM1, CAMK2N1, CCN5, CD24, CD81, CLDN2, FZD9, GPR12, IRS1, JAG1, MMP7, PLCD4, SPP1, STK17B
Column: v1.xml-Table_1-Genesymbol

Paper: PMC3706555
